Paper: PMC11751915
Source: Rummagene, which extracts columns of genes from supplementary tables. Genes are given as human symbols even where the study used another organism, and not in the table's order.

Column: bmjonc-4-1-s001.pdf-0-Unnamed_0
Genes (16): CD80, LAG3, GLS2, G6PC2, CXCL9, SLC2A1, CD274, IDO1, PDCD1, HAVCR2, CCL5, LDHA, GFPT1, PCK2, CD8A, CD8B
